Paper: PMC10041742
Gene lists read by software from the paper's tables and supplementary files (Rummagene). Names were converted to human gene symbols, whatever the organism studied; row order is not kept.

Column: 12920_2023_1489_MOESM4_ESM.xls-Stable5-Supplementary_Table_5_Top_100_genes_with_similar_expression_pattern_toSLC3A1_gene_from_all_tumor_types_of_TCGA_datasets_by_GEPIA2
Caption: was found that tumor samples from UCEC had the highest SLC31A1 genetic alternation frequency (2.**4**)  Additional file 4.Table S1: SLC31A1 genetic alteration types in TCGA datasets from cBioportal. Table S2. SLC31A1 genetic mutations summary in TCGA datasets from cBioportal. Table S3. SLC31A1 genetic alteration profile. Table S4: The source of the mutation of SLC31A1. Table S5: Top 100 genes with similar expression patterns to the SLC3A1 gene from all tumor types of TCGA datasets by GEPIA2. Table S6: GO cellular component (CC) enrichment analysis of 100 SLC31A1-correlated genes. Table S7: GO biological process (BP) enrichment analysis of 100 SLC31A1-correlated genes. Table S8: GO molecular function (MF) enrichment analysis of 100 SLC31A1-correlated genes. Table S9: KEGG enrichment analysis of 100 SLC31A1-correlated genes
Genes (91): ACBD3 AKAIN1 ALG2 ARFGEF3 ARL1 ASAH2B ATP6AP1 ATP6V1G1 ATP7A CFAP20 CHGA CHGB CHRNA3 CHUK COG5 COPB2 CYB561 DBH DDC DGKK DNAJC3 DOLK DOLPP1 DRD2 EML5 ERLEC1 ERP44 FAM120A G3BP2 GCH1 GORASP2 GPR107 HACD3 HLCS HTATSF1 IER3IP1 INIP ITFG1 JKAMP KCNG4 KDELR2 L1CAM MAB21L1 MBTPS2 MRAP2 MRPL19 MRPL50 NDUFS1 NIPA2 PDE12 PGGT1B PHOX2A PHOX2B PROKR1 PRPF4 PRRC1 PSMC2 PSMD5 RAD23B RBM18 RNF20 SAR1B SCG2 SEC23B SEC24A SEZ6L2 SLC18A1 SLC18A2 SLC30A9 SLC39A9 SLC6A2 SMIM15 SURF4 SYT4 TBX20 TH TLX2 TM9SF2 TM9SF3 TMED2 TMED7 TMEM33 TNPO1 TOR1A TOR1B UBQLN1 UMAD1 VPS33A YIPF5 YIPF6 YME1L1
